Paper: PMC11781350
Source: Rummagene, which extracts columns of genes from supplementary tables. Genes are given as human symbols even where the study used another organism, and not in the table's order.

Column: v1.xml-Table_1-rsID
Genes (10): APOB KLC3 LIPG SOS2 OSBPL3 PLCB3 LY6G6C SH2B3 APOC3 MCL1

Column: v1.xml-Table_2-gene
Genes (7): ACVR1 LDLR APOB PPARG ABCA1 GCK HECTD4
